Source: Rummagene, which extracts columns of genes from supplementary tables. Genes are given as human symbols even where the study used another organism, and not in the table's order.

Genes (1825): DSEL, AK2, DSC3, KPNA3, SESN1, MFAP3L, UBLCP1, PAK2, PPP2R5C, EFCAB14, FSCN1, CHRD, GMFB, NLK, CNOT8, STK38, TMEM25, LRCH1, SALL1, TMEM260, USP6NL, CCDC71L, PCDHA9, STX6, GPR63, TRIM33, IRF2BP2, EGFR, PDE4A, GSTCD, SEH1L, USP14, SDCBP, EIF4B, MTSS1, NUDT4, FOXO1, KPNA1, CAMK2N2, MID1, SOX9, BCL6, HELLS, RHOC, RAPGEF4, PHYHIPL, PLXNA1, SAMTOR, SRSF1, PPIP5K2, CREBRF, PXN, RAP2C, EEF1A1, CTSA, ZC3H4, KLF3, EYA4, SPSB4, TAGLN2, APP, KLHL18, EPHA4, RLIM, ACVR2A, LDLRAP1, CIC, RAPGEFL1, CPEB2, SLAIN1, FOXN3, CPEB4, PON2, GCC2, HACD2, CYTH3, WNK3, ATG16L1, FAM219B, RND3, THY1, ZFAND4, CRIM1, GLIS3, CSDE1, DYNC1I1, FCHO2, RBMS3, HMGN3, PPP1R3B, BAMBI, ATP8B1, ITPRID2, TJP1, ZBTB10, BNC2, ANKRD13C, DUS1L, N4BP1, MAPK4, CAB39, CASK, HMBOX1, UBFD1, MKNK2, GABBR2, ARHGAP42, MIER3, CYBRD1, MRTFB, FZD7, PHTF2, JPH1, XRRA1, SYTL4, CHIC1, ZNF652, PPP2R2A, NLGN2, CDCA7, SLC20A1, CC2D1A, PCDHA2, OSTM1, OGA, GMCL1, ZHX3, SFMBT1, ARL8B, YOD1, SH3GL2, MAP4, SNX9, EDNRB, ARF6, UNKL, RAVER2, CEP128, DCUN1D1, TENT5C, HPCAL4, EIF4G2, AGO4, TP53INP2, EGR3, TIMP2, RAB22A, LMO3, NPM1, VSX1, PLAG1, TNS1, MAPRE1, BNIP3L, CSRNP3, WWC2, SH3PXD2A, BTG3, DNAL1, PIP4K2C, SNX27, MYO5A, ITPKC, TRAM1, DENND10, PPP6C, PITPNA, TRPV6, ESRRG, IRS1, FRK, DCP1A, GLIS1, SLC20A2, MARF1, ATXN2, SCAMP2, MAPK1, KIAA0513, ARMC1, YTHDF3, CMPK1, SYAP1, CTSK, YTHDC1, RECK, ADAMTSL3, NF1, PTEN, MPZL2, LUZP1, DDX5, TMUB2, NIN, ARL2, AP2B1, RABGAP1, SPOP, EPB41L5, GFRA1, ATAD2, AP3D1, RB1CC1, ATP2B1, SEC24C, DUSP8, CACNB2, NDEL1, PTPN4, ULK2, PHIP, FGD4, SLC8A3, SLC25A25, WNT16, TANC1, ARHGAP32, SCN1A, HAS2, PGRMC2, SMOC1, SKIDA1, SLC38A4, GAB1, AGFG1, SRSF12, USP15, WWP1, HERC2, RNF141, TRIM2, EIF4A2, TAOK3, ASAP2, TANC2, RAB11FIP2, DIP2A, FBXO21, VAMP1, PRKG1, LRP1B, RORA, WIPI2, SEMA6A, BTBD7, RRM2, CLINT1, KLHL15, SUFU, PNN, KMT2A, MAP3K14, SIX4, SDC2, LHX6, TRIM36, RORC, ETNK1, ARNT, ANKRD29, IFT56, SLC30A7, BICRA, ZHX2, PPM1A, PHLPP2, TTC9, PRKD3, PRMT2, DEDD, SLC25A27, SAMD12, SHTN1, RAB11FIP1, ATF1, RHOQ, USP31, TMEM64, MAP2K1, CDC42, ZNF362, POPDC1, NAGK, TGIF2, FOXJ3, KIF26B, CNOT6, MCL1, NCKAP5, ZYX, CHAMP1, HS2ST1, ADPGK, EIF5A2, CNPPD1, TMX3, TRIAP1, ISM2, CDR2L, PURB, CALD1, LRP2, SKI, EIF4EBP2, STIM2, MMP24, SNX3, TMED9, MOB1B, WFS1, BRWD1, RTKN, RABEP1, RASSF5, RAPGEF5, AKAP13, FZD3, IRF9, TAFA1, ACTR3, CDK8, REEP3, UBE4B, ZNF609, SGK1, RBPMS, TRAPPC14, ATXN7, RYK, OTOR, MYLIP, TAB2, G3BP1, DNAJB4, SPRED1, SSH2, RBL1, APPL1, SIRPA, PCDHAC2, C5orf22, MTUS1, SYNE1, MORF4L1, STRIP2, ITPRIPL2, ATP2B2, KLF12, IGSF3, ERC2, CHD6, PCDHA7, RFX7, SH3BP5, TMEM245, CEP85L, WDR37, ZNF449, C6orf120, MYRF, VDAC3, TRIM3, LEMD3, AHNAK, DYNC1LI2, JPT1, RRAS2, HPS5, PATL1, MDFIC, ABI2, MIER2, TAGAP, TMEM168, FYCO1, GPC6, HOOK3, NFIA, DLGAP2, RNF144A, KDSR, RRAGD, BDNF, SACM1L, HYCC2, NHLH1, MAT2B, PRKX, NAV3, BOC, NAB1, PLS1, LYSMD3, OSM, AMMECR1, LOX, AKAP11, YWHAH, BACE1, PFN2, MTMR2, GPHN, CPEB3, LRRC59, ORMDL3, NAA16, ZBTB26, SEC24A, LAMC1, JADE1, DOCK9, SOX6, GATAD2B, CUL5, CDKN1A, TDG, PKD1, CAMK2G, PAPPA, KATNBL1, SMAD4, PRRG1, KBTBD8, AKT3, CBFB, ZMYND11, HMGB3, RYBP, PRKACB, IRF1, UBXN4, ADGRL2, CDC23, STAT3, PTAR1, TNPO1, PXYLP1, HEG1, CXCL14, SLC2A3, HNRNPA2B1, SENP1, RNF145, PIKFYVE, PDGFRA, CNNM2, FAM53C, MYBL1, SEMA3A, BCL2L11, ADCYAP1, SLC39A6, NFATC3, SEMA6D, GLRA2, LRP6, PTPDC1, PHRF1, RBM15B, ANK2, LRRFIP2, PPP2R3C, NKIRAS1, NAV2, BAZ2A, EN2, C2CD5, GOLGA1, MTURN, SLC26A2, CADM2, UBE2Q2, CDKN2AIP, AXIN2, MBTPS1, NAV1, COPS2, CD69, ADGRL3, R3HDM1, ZFP91, ARIH2, ATL2, MSMO1, ST8SIA3, FOXN2, MYH9, CFL1, DDHD1, NEK9, EGR2, TENM1, KLF11, WAPL, NOTCH3, ABRACL, PAWR, VPS26A, SNURF, PLAGL2, SGTB, KIF5C, SLC24A4, MFN2, HMGA1, SLAIN2, IL17RD, PSME3, PGBD5, POLQ, PDXDC1, LSM12, CEP57, DERL2, SLC16A7, ARHGEF11, PAFAH1B1, CAMK2N1, ACTB, SLC1A2, RB1, NTRK2, ARHGAP12, CCDC50, SPATA2, UBE2E3, KMT2C, QSER1, NOL4, QTMAN, ELK3, UBXN2A, SHOC2, SNX16, SMAD2, GALNT7, SYT6, PSD3, DCAF8, E2F7, UBE2W, CCT4, NOTCH2, INTS6, LAMP5, CEP120, RPS6KA6, PLCB4, HTATSF1, AGO2, NOVA1, UXS1, ERBIN, APPBP2, MAGI2, PRR15, PLP2, SLC6A9, LRIG1, ACVR1B, TRIP10, ST8SIA4, AKIRIN1, AJUBA, SULF1, FBXW7, ARHGAP28, SYNDIG1, MAP3K5, ARL4C, KDM7A, TNRC6B, ARL5B, PDS5A, ANK3, CROT, PAX6, USP8, POLE4, PPP4R3B, ZFHX3, KCNK10, POLD3, TNKS2, L3MBTL3, MTERF4, SALL4, ITFG1, ZNF395, KIF16B, OS9, AKAP12, PRR16, MYNN, ABCG4, IARS1, SLC71A2, YWHAQ, BAAT, NUP50, NEUROG2, ZSCAN29, NR4A2, NPAS2, RBL2, SATB2, IDS, NAP1L1, HMGA2, EFNB2, SOWAHC, VAV3, CXCL8, PCDHA12, REST, INSM1, PODXL, RSPO3, FNDC4, ARL6IP1, FERMT2, RREB1, NPAS3, JOSD1, KMT2D, FNDC3A, ARHGDIA, SOCS7, GBF1, KLF9, DLG4, MYO5B, CHD9, COL4A1, KIF23, PHAF1, HS3ST3B1, ARHGEF18, MKNK1, JAZF1, STAT5B, MAPKAP1, OTUD1, COX7A2L, POLR3G, PCMTD1, ARL6IP5, TMEM255A, NEBL, RAB30, RSBN1, SUSD6, TNFSF11, PLXNA2, SLITRK2, CSMD3, ANGPT2, TCF4, TLL1, YWHAZ, ZFYVE26, POGLUT1, OSR1, CABP1, TNFRSF11B, SSX2IP, PTPRD, ARMC8, DPYSL5, TNRC6C, PPFIA3, HAUS8, RBBP6, RAPH1, SLC9A2, SMAD5, CHST11, UNC119B, BICRAL, CNTNAP1, THAP2, LRP1, PGP, ZDHHC1, RAB14, CLCN5, PKP2, VEZF1, RAB11A, EDN1, EMSY, DNAJC27, ABR, AKAP9, DUSP6, MIB1, ARIH1, SLC25A16, KMT5A, GARRE1, CCNT2, TIAM1, RAB10, ZMAT5, ZNFX1, ORC2, FAF2, GABPB1, CCNG2, ACSL4, NXT2, FBXL7, USP53, SLITRK6, PTPRJ, LEF1, STAM, TNFRSF21, KCNJ2, GLI3, NTN4, BRMS1L, CNN3, ARL1, ZNF326, LHX8, SLC4A7, VPS4A, ELAVL2, CYP26B1, SCN2A, AFG1L, SATB1, PLCB1, TIMM17A, SHC4, TTC39A, LPGAT1, NAA25, TBC1D9, PID1, NETO2, METAP1, SPTY2D1, SMYD5, PIGH, ST6GALNAC3, TSC22D2, RASD1, MINK1, SMARCA5, ERI1, WDR26, GGT7, EFNA3, BCLAF3, RBBP7, WASHC4, UBR3, WDTC1, FRYL, USP28, GNS, ZNF280B, DUSP2, RPS6KA5, DMRTA2, SH3BP4, IGF2BP1, JAK1, BMPR2, DSTYK, SQSTM1, STC1, RACGAP1, CDK6, MIMS1, BIRC2, PAPOLA, MTF1, AGO1, WDR47, EYA3, GPR6, HP1BP3, SPTLC1, RNF20, ZNF202, ZHX1, FIBIN, SLC44A1, CAPN15, HIPK3, EEA1, BTG2, POU6F1, NREP, GRM7, SIPA1L2, UBXN2B, CDH2, TMEM178A, PKNOX1, RIMKLB, BCL11A, MYCN, WNK1, ZBTB7A, TLK1, TGOLN2, PTHLH, SENP2, USP24, AP1AR, FLOT2, AMER2, SUMF1, MXI1, PCDHA1, CCNE1, BBX, CRKL, RNF13, SCN2B, COL2A1, ATXN1L, NECAB1, CUL2, GUCY1A1, CLCN3, SGMS1, PIM1, URI1, TXLNG, FLRT2, KDM2A, ATXN1, AFF1, ITGA2, FRMD6, ZBTB34, CELF2, SOBP, NDFIP2, SRGAP3, UEVLD, AKTIP, C2CD2, TSPAN9, CTNNBIP1, PLEC, ANKRD28, CCL1, ELMO1, EGLN3, USP25, PDCD4, AHCTF1, KCNMA1, ARHGAP35, FASTK, CASP8, ASXL1, RGS7BP, DYRK1A, ZBTB14, SUCO, PAFAH2, ZZEF1, GAL3ST3, FBXO48, VASH2, LIMK1, SLK, PDIK1L, USP6, CARM1, ZNF385A, HIC2, RBMS1, ARHGAP6, ZFYVE9, GLUD1, FZD8, ATG2B, SRCIN1, KMT5B, BAHD1, SACS, EPHA5, BTG1, PCDHA3, CRYBG3, DAG1, RUNX1, ETF1, RNF2, PHC3, MAPK9, H2AX, MMP16, CFL2, UBL3, OTX1, UBE2D2, LUC7L2, CCSER2, NR1H2, DNMT3A, NIBAN1, KCNA4, EFNB1, TNFAIP1, PTGFR, TM9SF4, SLITRK1, KIF21A, NKX3-2, ZFX, GABRG2, SERPINE1, PTCH1, SLITRK3, SAR1B, PLEKHA3, DDX46, FXR1, CAMTA1, ATG4A, CACNB4, DAZAP2, SYDE2, ACVR2B, FGF2, ANK1, ESRRA, PCNP, MED26, ARID4A, PMP22, UBR5, E2F1, MAPRE3, INO80, MKRN1, ZNF217, SMNDC1, CREB5, MLLT6, FRMD4B, ADAM9, TMEM131L, PCDH17, PEX5L, CFAP263, CGGBP1, DMTF1, ZNF597, PCDHA8, LIF, MIDN, DLG5, PRMT8, ACVR1, RPGRIP1L, PDCD1LG2, LAMP2, PKN2, SOCS6, RPS6KB1, LONRF1, G3BP2, NUP35, TBX3, EXOC8, DAB2, MOSMO, NUAK1, GABARAPL2, LYST, KLHL14, ACBD3, CCDC43, SYNJ2BP, ARHGAP26, TCERG1, HS3ST5, TRMT13, ETV1, RASL11B, FNBP1L, WIPF2, TBL1XR1, TMEM50B, AAK1, LDLR, C6orf62, ZBTB43, TRIM8, SASH1, SSBP2, ARHGEF3, ULK1, ARAP2, CAPZA2, EPB41L4B, NHSL3, SEMA4C, SNX21, MBTD1, KLHL20, SRF, CLIP1, GPBP1, MSL1, PAK5, PCDHA11, INHBB, HDAC4, CDC37L1, TRPS1, CENPQ, CSNK1G2, FAM13B, CLASP2, HECW2, SRPK1, RAB12, RAB8B, PHF6, NFIB, BNIP2, CUL4A, EDA, NEDD4L, RPS6KA1, FBXL5, KMT2B, COL12A1, BCL11B, MTMR3, ERBB4, BRD3, RAB11FIP5, PAF1, ATG7, CALU, EREG, HAPSTR1, PCDHA13, MBD5, CDK19, SMARCE1, SINHCAF, ZBTB18, ADAM17, HABP4, SCN8A, MIGA1, OXR1, GIGYF1, CTSB, PDCD10, EPHB4, YPEL2, WEE1, CNOT6L, RSRC2, BCR, APCDD1, DCLK1, ERC1, CEP97, TIPARP, SNRK, EIF3J, CITED2, DNAJC16, FGFR3, AP3S1, SRGAP2, BHLHE41, ZNF236, FAT4, KIF3B, KCNJ10, SPATS2L, LRP12, CNOT12, CAMK2D, FBXO31, DCUN1D3, FLI1, ABCE1, RELN, RNF111, NLGN1, RGS4, FOXP2, FAM117A, TMEM100, EPAS1, ESR1, CD164, LMBRD2, NR4A3, SH2D2A, PFKP, STXBP3, EBF3, PARD6B, FAM13C, PRKCE, PDLIM5, ZBTB38, CHAF1A, ATXN7L1, GIT2, PHF20L1, COL4A3, GALNT1, MED13, WDFY3, RUFY2, INO80D, CNOT4, LTN1, PRKAB2, JAKMIP2, ROCK2, MEGF9, STRBP, ARHGAP5, MAP3K1, RAD23B, PAIP2, OGT, FAM168B, SYT1, PPM1E, KPNA2, FAM117B, RASSF2, PTPN21, FGF7, RBMX, XPO7, IP6K1, TBC1D8B, ZNF512B, NAA15, PRRX1, DLL1, OCRL, ATP13A3, IRF2BPL, GRB10, EFNA5, SPG21, REV3L, ANKRD52, WAC, ATRX, SMAD7, RGMB, TARDBP, ZBTB6, ST8SIA2, PDK4, PRRT2, SUZ12, TRIM37, MTX3, ZC3H12C, SMAD3, PALLD, NPAT, FMNL2, AQP11, EXOSC2, OSBPL1A, LARP4B, BLOC1S6, ZFPM2, SET, IQSEC1, ARL4A, SS18L1, CCN2, SKP1, HBP1, CASZ1, NANOS1, BLMH, NUFIP2, PPP3R1, PGM3, BSN, SIK1, HELZ, PIK3CD, PHF21A, SNTB2, CNGB3, VANGL1, HLCS, LRRN3, CSTF3, TET3, ZNF367, SIAH1, ABCA1, KPNA4, CTDSPL, MAP3K12, HIPK1, VEGFA, NAA30, GCLM, BACH2, TMOD1, C1orf21, OTUD4, RIMS1, DRD1, PTK2, CCND1, LRRC8D, XRN1, TOPORS, GRAMD1A, TBPL1, SPATS2, TBC1D20, TUSC2, FEM1C, TLE4, SIKE1, SLC25A15, CSNK1G1, ZNRF2, CAPZB, CAMKV, SYNJ1, PHACTR2, LIMA1, VASN, B4GALT6, PLEKHM1, RUNDC1, ZMYM2, RAB5IF, CUL3, ZNF800, NEDD9, SPRY4, ARHGEF10, ANKIB1, ANKRD12, TBL1X, UBA6, YTHDF2, CNOT7, DDX3X, SMOC2, GGA3, NBEA, ARGLU1, TFRC, USP46, VDAC1, IRS2, SLC2A14, NRBP1, SMARCD1, ABHD17B, TENT2, TPRG1L, FNDC3B, SRGAP1, UNC80, PCDHA6, KDM6A, PHACTR4, RETREG2, ARF4, DNAJB6, PPP1R21, PAN2, FAM81A, UBE2J1, ALX4, COXFA4, NET1, HIF1A, MEST, SNCG, GREM2, ERG, MYT1L, ZBTB1, SLC25A36, ERBB3, LAPTM4A, TSHZ3, FGFRL1, SCAMP3, SNCA, NPLOC4, SMCHD1, PPP3CA, MTOR, KLF5, FURIN, RBM24, SLC17A7, GPCPD1, ANO3, FOXP1, PALS1, ZNF704, CHD2, ANO6, THAP6, CAMSAP1, MRGBP, CDK5R1, IHH, OSBPL5, ZNF423, PIK3R1, MAP3K4, VLDLR, KATNAL1, PBX3, DDX17, ITGA4, CPEB1, NUDT21, AGFG2, CLIP4, SLC26A7, ENPP5, CAMTA2, PCDHA5, PCDH9, DDIT4, PPP6R3, EPB41L4A, DNAJB9, EPHA3, EGLN1, ZC3H7B, AMOT, ITPKB, NAA50, DYRK2, HHEX, ZBTB39, RET, FAT2, SOX11, U2SURP, TAF5, RUNX1T1, ATG14, TMBIM6, TBC1D14, DIRAS1, NABP1, TSLIG3A, NSD2, MAP3K2, PCDHA4, KIF5A, RNF128, RGMA, CDK14, CTNND1, EBF1, CDC40, SEMA7A, TET2, RETREG3, TPM3, IPO9, RASA1, PPARGC1A, DYNLT5, CARMIL1, NUDCD2, SMC1A, CRK, SIK2, MAP4K4, KBTBD2, RIMS3, PDE4D, SMC3, SNX18, AMOTL2, SETD1B, C1QL3, GALNT3, NOL4L, RAI14, SLC35G1, CAND1, FAM13A, RASSF8, MAP7, MECP2, ERF, GSKIP, QKI, RNF6, NHS, CCNJ, SMG1, PLSCR4, FRS2, TP53INP1, MEF2D, PFKFB3, TAOK2, TCF7L1, SP3, ZBTB9, EPS15, ZDHHC9, FOXJ2, FBXO11, RBFOX1, VCL, LCOR, PURA, MAFG, ADAM19, UBN2, PTPRF, MBD2, GRP, RAPGEF2, MASTL, COL1A2, PLCE1, TSG101, PTPRM, SHANK2, SERTAD2, ZNF148, NBL1, SH2B3, MED13L, EZH1, PLCL2, ASH1L, PRRG4, TOX, ABL2, TRIP11, ACTR2, SNX24, TMEM123, PGM2L1, RNF38, ARID2, PRKCB, PPP1R9A, ZCCHC2, FBXW11, NR2C2, HLF, PLEKHO2, CRIPT, PPP2CA, CSNK1A1, IKZF4, ADAMTS5, ADNP, ZNF711, CACHD1, SMAD6, FGD1, STIMATE, RSRP1, GNAO1, UPF2, DACH1, PPP4R1, OSBPL11, GNPDA2, PARP1, FOXF1, APBB2, DVL1, ANKRD50, TSPAN5, MBNL1, MYO1D, CTDSPL2, ABHD2, HDLBP, BTF3L4, SBF2, PHF1, SVEP1, CHD1, GABARAPL1, CCNL1, RASGEF1A, LYPD6, LAMA3, SLC24A2, XIAP, FAM135A, RASA2, SLC22A23, CIAPIN1, BTRC, UBE4A, SEMA4B, CAMSAP2, WDR82, DOCK4, STRN3, IPO7, ARHGAP20, SLC4A4, CMTR2, ATAD2B, SPIN1, YES1, TWF1, M6PR, SELENOI, TET1, PHF20, DICER1, ZFHX4, ANKFY1, PSD, PCDHAC1, SH3GLB1, NRIP1, SLC2A4, TBKBP1, BTLA, PRDM2, SP1, HTR4, B3GALT2, CIT, ZBTB4, COBLL1, MAGI3, PPARA, KDM3B, PHOX2B, CKAP4, PPM1D, ABHD17C, TXNIP, CREB1, UBE3C, CAPZA1, FBXO10, CC2D1B, FOXL2, KLF10, SRPK2, CSGALNACT1, TXLNA, ACBD5, UNK, CERS6, FJX1, TBC1D15, MAT2A, SCML2, PAFAH1B2, GOSR1, RUNX3, MED12L, RPS6KA3, RAB1B, CDK12, CAPRIN2, UBE2Q1, MTMR4, PSEN1, GJA1, KLHL2, ANKRD9, CLOCK, USP3, TMCC1, PDE3B, STK17B, CHD3, ADCY9, RCAN1, SAMD8, PPP6R2, ARHGAP24, CCDC6, AFF4, CRY2, TNRC6A, CCND2, CAMK1D, EED, MED17, RGL1, MTM1, DENND5B, ZNF654, ZCCHC14, PCDHA10, STYX, CPSF6, CELSR2, HLTF, IPO11, ASF1A, TGFBR3, ZBTB44, SOS1, DDIAS, RIN2, PREX1, MYB, SORL1, P2RX4, RAB5B, ITCH, NR2F2, UBE2G1, FGL2, MEX3D, FKBP3, YBX1, YPEL4, DPYSL2, TMEM127, PHF19, CACUL1, ITGB8, SERP1, ALG9, RGS7, PCGF5, CRISPLD2, RNF170, GPATCH8, PKIA, MBNL2, ATL3, NCOA3, PPP1R15B, FOXA1, PALM2AKAP2, PLEKHA1, PCBP2, NEUROG1, DORIP1, PKD2, BICD2, ZBTB41, VCAN, MYO6, TCF12, CDK17, SLITRK4, GRIN2A, ARID4B, PELI2, AREL1, BTBD10, WASF3, DCBLD2, KCNH5, CORO2B, RARB, EIF5, KLHL28, ACTC1, DR1, BLOC1S4, C1orf226, TLCD3A, SLC40A1, GNB5, FAM131B, IDE, HMG20A, BASP1, GJC1, TRIB2, GDA, PPP1R2, MAP3K8, LATS2, MAP3K3, SGMS2, VPS13C, HOXA1, KLF4, ZBTB33, TNK2, RAF1, KIF1B, CAPRIN1, EEIG1, TBC1D12, HSPA8, ZNF532, ARID1A, HERPUD2, PTPN3, GPR137B, AEBP2, F3, ZNF697, ZBTB47, PDIA6, WNT3A, UBE2D3, ARPC5, EEF1AKMT3, NFAT5, CACNA2D1, FEZF1, UHMK1, CEP170, TOP1, THRA, GATA6, ZBTB21, UBE3A, CLEC16A, TPD52, PTH, FBXO28, AMBRA1, HECTD2, MMP2, SLC16A9, FLNB, PLEKHF2, DCUN1D4, ADGRA2, SOX4, LHFPL2, ADD3, SLC46A3, TMEM47, NAPEPLD, EPHA7, USP42, CCDC25, ITSN1, DNAJA2, TMEM9B, ADAM11, FBXL3, MAP3K11, IVNS1ABP, IGF1R, E2F3, SLC38A2, GABRA1, PNISR, RNF125, USP9X, PCGF2, CCDC178, SLC5A3, BCL2L2, CHD5, SLC30A4, EVA1A, USF3, ERLIN1, FRMD4A, CHRM2, AP1G1, ADCY1, HS3ST2, MOB4, PTGFRN, UBE2B, SMAD1, HTR2A, NECTIN1, USP32, C2orf69, ARHGAP1, KAT2B, ACTG1, HCN1, TGFBR2, E2F5, GPR137C, SERTAD3, LASP1, FGD5, HECA, MAP3K9, RBM6, ZBTB22, PIP4K2A, TTPAL, IGLON5, PDE4B, S1PR1, NRP2, SPOPL, PRR14L, LRRC1, CCN1, ZNF2, NFE2L1, UBQLN4, SUN2
Column: DataSheet_1.xlsx-DownregulatedLowvsControl-Generated_at_2019_06_05_18_10_54
Caption: Click here for additional data file

Paper: PMC6748029 (part 4 of 6)
